Paper: PMC10031198 (part 1 of 2)
Gene lists read by software from the paper's tables and supplementary files (Rummagene). Names were converted to human gene symbols, whatever the organism studied; row order is not kept.

Column: 12967_2023_4058_MOESM3_ESM.xlsx-Sheet1-Table_S3_DEGs_Diff1_diff2_diff3_and_diff4_from_GSE120852
Caption: LV (LV-NF). As a result, 849 DEGs were screened out, 507 were up-expressed and **3**  Additional file 3. Table S3. DEGs (diff1, diff2, diff3, and diff4) from GSE120852
Genes (773): AASS ABAT ABCA8 ABCA9 ABCC5 ABI3BP ACE ACP5 ACSL6 ACTA2 ADA ADAM22 ADAMTS6 ADAMTS9 ADAMTSL2 ADAMTSL3 ADCYAP1 ADGRA2 ADGRD1 ADORA3 ADPRH AEBP1 AFF3 AGFG2 AHNAK2 AJUBA AKAP12 ALDH1A1 ALDH1A2 ALDH1L1 ALPL ALS2CL AMDHD1 AMIGO2 AMOT ANGPTL4 ANGPTL5 ANKDD1A ANKRD2 ANKRD23 ANKRD30BL ANKRD34A ANKRD34C ANKRD35 ANO1 ANOS1 ANTXR1 ANXA1 AOAH AOC3 APLN APLNR AQP1 ARHGAP15 ARHGAP18 ARHGAP28 ARK2C ARRDC3 ASIC1 ASIC3 ASIP ASNS ASPHD2 ASPN ASXL3 ATP1A2 ATP1B2 ATP8B4 ATRNL1 ATXN7L2 AUNIP AVPR1A AVPR2 AXIN2 AZGP1 B3GNT5 B4GALNT3 BAALC BACE2 BCHE BCL2L1 BCL6B BEST1 BICC1 BIRC3 BLM BMAL1 BMP4 BMP6 BOC BST2 BTN3A1 BTN3A2 BTN3A3 C1QTNF2 C1QTNF7 C1orf162 C1orf54 C2 C4B C5orf46 CABLES1 CADM2 CALHM5 CALHM6 CALML4 CAMKK1 CAMKMT CAPN5 CASQ1 CBLN1 CBS CCDC24 CCDC3 CCDC63 CCDC80 CCL14 CCL5 CCNQ CCR6 CD109 CD160 CD163 CD200 CD274 CD300A CD4 CD83 CD93 CDA CDC42EP4 CDH23 CDH6 CDKL5 CDKN1A CDO1 CENATAC CERCAM CES1 CES3 CES4A CFAP119 CFAP77 CFD CGAS CHRDL1 CHSY3 CKLF CLBA1 CLDN5 CLEC2B CLEC7A CMKLR2 CMTM3 CNPY4 CNTFR CNTN4 COCH COL12A1 COL14A1 COL15A1 COL1A2 COL21A1 COL24A1 COL28A1 COL3A1 COL5A1 COL6A2 COL7A1 COL8A2 COLEC12 COQ8A CORIN CPE CPLANE2 CPT1C CPXM2 CREB5 CRIP3 CRISPLD1 CRLF1 CRMP1 CRYAB CSDC2 CSF1R CSF2RB CSPG4 CTNND2 CTSK CTSO CTTNBP2 CUBN CX3CL1 CXCL12 CXCR2 CYP27A1 CYP2J2 CYP39A1 CYP4B1 CYP4V2 CYP7B1 CYS1 DAB2 DACH1 DACT1 DBP DDTL DENND2A DENND2D DES DIO2 DLG3 DLK1 DLL4 DNAI4 DNAJC5G DNHD1 DNM1 DOCK10 DOCK5 DONSON DPT DPYSL3 DSC1 DTX4 DUOX1 DUSP6 EBF2 ECE2 ECM2 ECRG4 ECSCR EDARADD EEIG2 EFCAB11 EFCC1 EFEMP1 EGFLAM EGR1 EGR2 ELK3 EMCN ENPP2 EPB41L2 EPHA3 EPN1 EPS8L1 ESR1 ETNK2 EVA1A EVC EXPH5 F2R FADS2 FAM107B FAM131C FAM149A FAM161A FAM221A FAM43A FAP FBLN1 FBLN2 FBN1 FBXO41 FCGBP FCGR2B FCN3 FHIP1A FKBP5 FLG FLRT2 FLVCR2 FMN1 FMOD FNDC1 FOLR2 FREM1 FRMD4B FRMD6 FRZB FSCN1 FST FXYD2 GABBR1 GAL3ST4 GALNT15 GATA3 GATM GBP1 GBP3 GBP4 GFRA3 GGT5 GIPR GJA1 GJC2 GLI2 GLP1R GLT8D2 GLUD2 GLUL GNB4 GNG11 GNG2 GNMT GOLGA8A GPA33 GPC3 GPR176 GPR22 GPR35 GPR82 GPX3 GPX8 GRB14 GREB1L GSTM5 GTF2IRD1 GTF2IRD2 H1-0 HAPLN2 HAS3 HELB HEMK2 HES6 HIF3A HLA-B HLA-DMA HLA-DPA1 HLA-DPB1 HLA-DRA HLA-DRB5 HLF HMCN1 HMGN2 HMOX2 HNMT HOGA1 HOPX HPD HS6ST3 HSD17B8 HSPA1A HSPA1B HSPB6 IER2 IER5L IFI44L IFIT3 IGF2 IGSF10 IGSF22 IK IL18R1 IL2RG IL32 IL33 IL33R INTU ISLR ISM1 ISOC1 ITGA4 ITGA7 ITGBL1 ITIH5 ITM2A ITPKA IZUMO4 JAG1 JAM2 KAZALD1 KCNA5 KCNA6 KCNAB2 KCNC3 KCNH2 KCNJ11 KCNN3 KCNS3 KIF21B KIF26B KIT KITLG KLF15 KLHL3 KLHL36 KLHL4 KLHL41 KLLN LAD1 LCN6 LCP2 LDOC1 LEFTY2 LFNG LHFPL6 LILRA6 LIMA1 LMO2 LMX1B LOXHD1 LOXL3 LRP8 LRRC10 LRRC17 LRRC4 LRRC4C LRRC8E LRRN4CL LSMEM2 LSP1 LST1 LTBP4 LTF LUM LURAP1L LY6G5B MACF1 MAF MAGIX MAK MALL MAMLD1 MAP3K6 MAP3K9 MAPK10 MARCKS MATN2 MDK MELTF MEOX2 MFAP4 MGLL MINDY4 MME MOB3B MOXD1 MPEG1 MPP3 MRC2 MREG MT1X MT2A MUC20 MX1 MX2 MXRA5 MXRA8 MYCT1 MYH3 MYH7 MYL7 MYO10 MYO1B MYO7B MYOT NAALAD2 NAT1 NCR3LG1 NDNF NECTIN1 NEK10 NEK6 NEU3 NINJ2 NLGN3 NLRP3 NPAS2 NPTX2 NQO2 NR1I3 NREP NRIP2 NRK NRL NRN1 NRP2 NRXN2 NT5E NTM NTRK2 OAF OAS1 OAS2 OAS3 OASL OGN OLFML1 OLFML2B OLFML3 OMD OTUB2 OTUD7A OVGP1 P2RX3 P3H2 P3H3 PABIR3 PALLD PAMR1 PAQR5 PASK PCDH12 PCDHB12 PCNT PCNX2 PCOLCE PCOLCE2 PCSK2 PDCD1LG2 PDE5A PDE6A PDE7B PDE8B PDLIM3 PECR PER2 PHLDA1 PHLDB2 PHYHD1 PI16 PIH1D2 PIK3CG PIK3R3 PIM2 PLA1A PLAAT5 PLAC9 PLAGL1 PLAU PLCG2 PLCH1 PLEK PLEKHG4 PLIN2 PLLP PLPPR4 PLS3 PLXDC1 PLXNC1 PNMA2 PNMA8B PNMT PODN POLR2J2 POR PPP1R3F PRDM1 PREX2 PRIMA1 PRKCB PROSER3 PROX2 PRR5L PRRG4 PRX PSMB8 PSMB9 PTGDR PTGER4 PTK7 PTN PTPRC PTPRF PTPRN2 QRICH2 QSOX1 RAB11FIP1 RAB37 RAC2 RAC3 RAD54L RAMP1 RAMP2 RAPGEFL1 RARRES2 RASL10A RASSF7 RBM43 RBP7 RERE RERG RET RFLNB RFX2 RGCC RGS16 RGS5 RHPN1 RIGI RNASE1 RND2 ROBO1 RPL13 RPL22L1 RPS6KA2 RSAD2 RSKR RTL9 RTN4R RUNX3 SAMD9 SAMD9L SARDH SCARA3 SCARB1 SCD SCD5 SCN2B SCN3A SCN4B SCN9A SCUBE2 SEC14L2 SEC14L5 SEL1L3 SEMA4B SEMA4G SERPINA3 SERPINF2 SERPINH1 SFXN2 SH2B2 SH3BGRL SIDT1 SIGLEC10 SIGLEC9 SKA1 SLC11A1 SLC1A2 SLC25A18 SLC25A35 SLC27A6 SLC29A2 SLC2A10 SLC2A9 SLC30A3 SLC35F1 SLC40A1 SLC4A3 SLC52A3 SLC6A1 SLC7A11 SLC7A6 SLC7A8 SLC9A5 SLCO2A1 SLCO2B1 SLCO4A1 SLCO5A1 SLIT2 SLMAP SMAD6 SMOC2 SMYD4 SNAI2 SNTB1 SNX22 SOX4 SOX7 SPAG4 SPATA18 SPON2 SPSB2 SSC5D ST8SIA1 ST8SIA4 STARD9 STK26 STK32B STK32C STON2 STRBP SULF1 SULT1C4 SUN2 SUV39H1 SVEP1 SYCE2 SYN2 SYTL2 TACR2 TAGAP TAS1R3 TBX18 TCAP TCF4 TDRD6 TET1 TEX101 TFRC TGFBI TGM2 THBS2 THBS4 THNSL2 THOC3 THY1 TIMP2 TIMP4 TLCD2 TLL1 TLL2 TM4SF1 TMEM108 TMEM132B TMEM252 TMEM273 TMEM53 TMEM97 TMTC1 TNFRSF21 TNFSF10 TNFSF13B TNN TNNT3 TNXB TP53I3 TPBG TPO TPPP3 TRERF1 TRIL TRIM22 TSHZ2 TSPAN11 TSPAN15 TSPAN7 TSPYL2 TSSK3 TTC21A TUBA3D TUBA3E TWIST2 TYW1B UBA7 UBE2L6 UBE2T UBXN10 UCN ULK4 UNC79 USB1 USP31 VAT1L VEGFC VMAC VNN2 VSIG4 WNK3 WT1 WTIP XK XPO4 YBX3 ZBTB16 ZBTB42 ZDHHC2 ZDHHC23 ZFP36L1 ZNF169 ZNF189 ZNF423 ZNF469 ZNF682 ZNF714 ZNF736 ZNF789 ZNF799 ZNF850 ZSCAN16

Column: 12967_2023_4058_MOESM3_ESM.xlsx-Sheet1-Unnamed_4
Caption: LV (LV-NF). As a result, 849 DEGs were screened out, 507 were up-expressed and **3**  Additional file 3. Table S3. DEGs (diff1, diff2, diff3, and diff4) from GSE120852
Genes (1021): AASS ABAT ABCC5 ABCG2 ABI3BP ABRA ACACB ACE ACE2 ACHE ACP5 ACSBG1 ACSM3 ACTA2 ACTG2 ADAM11 ADAM22 ADAM8 ADAMTS17 ADAMTS9 ADAMTSL3 ADCK1 ADCY7 ADD3 ADGRA2 ADGRD1 ADH1C ADORA3 ADPRH AFF3 AGAP5 AGAP6 AJUBA AK8 AKAP12 AKAP5 AKAP6 ALDH1A2 ALDH1L1 ALS2CL AMACR AMDHD1 AMIGO2 AMOT AMY2B ANGPTL5 ANKRD1 ANKRD2 ANKRD23 ANKRD30BL ANKRD34A ANKZF1 ANO1 ANO7 ANOS1 ANTXR1 ANXA1 AOAH AOC3 AOX1 APLNR APOBEC3G APOBR APOD AQP1 AQP3 ARB2A ARHGAP15 ARHGAP18 ARHGAP28 ARHGAP30 ARHGAP9 ARHGEF19 ARHGEF39 ARK2C ARL10 ARL6IP6 ARRDC2 ARRDC3 ASIC1 ASIC3 ASIP ASNS ASPHD2 ASPN ASRGL1 ATAD3B ATCAY ATF3 ATOH8 ATP1A2 ATP6V1C2 ATP6V1E2 ATP8B4 AVIL AVPR1A AXIN2 AZGP1 AZIN1 B3GNT5 B4GALNT3 BAALC BASP1 BCHE BCL10 BCL2L1 BCL6B BEAN1 BEST1 BHLHE40 BICC1 BIN2 BLM BLNK BMAL1 BMP2K BMP5 BMP6 BMP8A BST1 BTG2 BTK BTN3A1 BTN3A2 BTN3A3 C16orf89 C1QTNF2 C1QTNF7 C1orf162 C1orf54 C2 C2CD4B C3AR1 C4B C5 C5AR1 C8orf48 CA14 CA4 CA5B CACNB1 CALHM5 CAMK1D CAMKMT CAPN5 CARD16 CARNMT1 CASQ1 CASS4 CAVIN2 CBS CCDC102B CCDC14 CCDC3 CCDC30 CCDC34 CCDC57 CCDC80 CCL2 CCL21 CCL5 CCN1 CCN5 CCNQ CD163 CD200 CD209 CD300A CD37 CD38 CD4 CD44 CD48 CD52 CD74 CD83 CD84 CD93 CDC25B CDC42EP4 CDH6 CDHR1 CDK3 CDKN1A CDKN2B CDSN CECR2 CELF6 CEP95 CERCAM CES1 CES3 CES4A CFAP119 CFAP44 CFAP77 CFI CHGB CHKA CHRDL1 CHRM3 CHSY3 CILP CKLF CLCN2 CLEC10A CLEC11A CLEC2B CLEC3B CLIC2 CLMP CLSPN CMKLR2 CMTM5 CNTN4 COL12A1 COL14A1 COL15A1 COL19A1 COL1A2 COL23A1 COL28A1 COL3A1 COL5A1 COL6A6 COL7A1 COL8A2 COLEC12 COQ8A CPA3 CPE CPED1 CPXM2 CREB5 CRIP1 CRIP3 CRISPLD1 CRLF1 CSDC2 CSF1R CSF2RB CSF3R CSPG4 CTH CTNND2 CTSC CTSK CTSO CTSS CX3CL1 CXCL12 CXCL16 CXCR2 CXCR4 CYBB CYP11A1 CYP1B1 CYP26B1 CYP2E1 CYP39A1 CYP4B1 CYP4V2 CYP7B1 CYRIA CYS1 CYTH4 CYTIP DAB2 DACT1 DAPK1 DAPP1 DBP DCLK1 DDR2 DDTL DDX60 DENND3 DES DGKE DHRS7C DIO2 DLK1 DLL4 DNA2 DNAH3 DNAI4 DNAJB1 DNAJC5G DNM1 DOCK10 DOCK11 DOCK2 DOCK5 DOCK8 DOK6 DPT DPYSL3 DSC1 DTX1 DTX4 DUSP10 DUSP2 DUSP5 DUSP6 EBF2 ECE2 ECM2 ECRG4 EDIL3 EEIG2 EFCC1 EGLN3 EGR1 EGR2 EGR3 EHD4 ELK3 ELL2 ELMO3 ELOVL7 EMCN EML5 ENPP2 EPB41L2 EPHA3 EPHB2 EPN1 EPSTI1 ESR1 ETNK2 EVA1C EVC EVI2A EZH2 F2R F5 FADS2 FAM107B FAM131C FAM171B FAM184B FAM43A FAM81A FAM81B FANCA FAP FBLN1 FBLN2 FBN1 FBRSL1 FBXL8 FBXO2 FBXO46 FCGBP FCGR2B FCN3 FERMT1 FGF12 FGL2 FHL2 FHL5 FKBP11 FKBP5 FLRT2 FLT3 FMO5 FMOD FNDC1 FNDC5 FOLR2 FOS FOSB FOXP4 FPR3 FREM1 FRMD4B FRMD6 FRZB FSCN1 FYB1 FZD7 GABBR1 GADD45A GALNT15 GALNT17 GATA3 GATM GBP1 GBP3 GBP4 GBP5 GCHFR GCNT1 GEM GFRA2 GGT5 GGT7 GIMAP2 GIPR GJA1 GJA5 GLP1R GLT8D2 GLUL GMPR GNAI1 GNAL GNB4 GNG2 GNMT GOLGA8A GOLM2 GPD1 GPR132 GPR17 GPR183 GPR22 GPX3 GRAMD1B GRB14 GSDMB GSTM5 GTF2IRD1 GUCY1A1 GUCY1A2 HAAO HAGHL HAPLN2 HBEGF HCST HEATR6 HECW2 HES1 HES2 HES6 HFM1 HIF3A HIP1R HLA-DMA HLA-DMB HLA-DPA1 HLA-DPB1 HLA-DRA HLA-DRB5 HLA-E HLF HLTF HMCN1 HMGCLL1 HMGN2 HMOX2 HOGA1 HOOK2 HOXB3 HPGDS HPR HROB HSPA1A HSPA1B HTRA1 HYDIN ICAM1 ICOSLG IER2 IER3 IER5 IFI44L IFIT1 IFIT3 IFITM10 IGF2 IGSF10 IGSF6 IKZF1 IL17D IL18R1 IL18RAP IL2RG IL32 IL33 IL33R IL34 ING5 INKA1 IQGAP2 IRX3 IRX5 IRX6 ISLR ISOC1 ITGA10 ITGA4 ITGA8 ITGB2 ITGBL1 ITIH5 ITM2A IZUMO4 JADE1 JAG1 JAK2 JAKMIP3 JAM2 JCHAIN JUN JUNB KAT2A KATNAL2 KAZALD1 KCNA5 KCNA6 KCNAB2 KCNC3 KCNJ11 KCNMA1 KCNMB2 KCNN3 KCNS3 KIAA0825 KIAA1671 KIF1A KIF21B KIFC2 KIT KITLG KLF15 KLHL17 KLHL3 KLHL4 KLHL5 KLHL6 KNTC1 KRABD3 KYAT1 LAD1 LAMA3 LCN6 LCP1 LCP2 LEFTY2 LENG9 LFNG LGR6 LHFPL6 LIMA1 LMO2 LOX LOXL3 LPAR2 LPAR5 LPAR6 LRCH2 LRRC10 LRRC17 LRRC27 LRRC49 LRRC66 LRRC70 LRRC8C LRRN4CL LSAMP LSMEM2 LSP1 LTBP2 LTBP4 LTC4S LTF LUM LURAP1 LURAP1L LY6G5B LYN LYZ MAB21L3 MACF1 MAF MAN2A1 MAOA MAP3K6 MAP6D1 MAPK10 MARCKS MARK3 MASP2 MATCAP1 MATN2 MC1R MCTP1 MDK MEGF9 MFAP4 MGLL MGP MINDY4 MME MMP25 MNDA MOB3B MOG MORC4 MOXD1 MPEG1 MPL MPP3 MPST MRC2 MS4A2 MT1X MT2A MTMR14 MUC20 MX1 MX2 MXRA5 MXRA8 MYCT1 MYH11 MYH3 MYH7B MYL7 MYLK MYO1B MYO1E MYO1F MYO7B MYOC MYOT MYOZ1 NAALAD2 NAV1 NCF1 NCF2 NDNF NECTIN1 NEIL1 NEK6 NFAM1 NFKBIB NGF NID1 NINJ2 NLGN3 NLRP3 NMRAL1 NNMT NOP56 NOTCH3 NOXA1 NPAS2 NQO2 NR1I3 NR3C1 NR4A1 NR4A2 NREP NRK NRN1 NRP2 NRTN NT5E NTF3 NTM NTRK2 NXPH3 OAS1 OAS2 OAS3 OASL OCLN OCRL OGN OLFML1 ORC6 OTUD1 OVGP1 PABIR3 PABPC4L PACSIN1 PALLD PAMR1 PAQR5 PAQR9 PC PCDH12 PCDH17 PCDH19 PCDHB12 PCDHB6 PCED1B PCNT PCOLCE PCOLCE2 PCP4 PCSK2 PCSK4 PCSK5 PDE5A PDE6A PDE7A PDE8B PDK1 PDK4 PDLIM3 PECR PER2 PER3 PHACTR2 PHKG2 PHLDA1 PHLDB2 PHYHD1 PI16 PIGZ PIH1D2 PIK3CG PILRB PKD1L1 PLA2G2A PLA2G4A PLAC9 PLAU PLAUR PLEK PLEKHA4 PLEKHF1 PLEKHG4B PLIN1 PLIN2 PLIN5 PLPPR4 PLS3 PLXDC1 PLXNB1 PLXNC1 PNMA8A PNMA8B PNMT POLR2J2 POMZP3 POR PPEF2 PPL PPP1R12B PPP1R12C PPP1R3C PPP1R3E PRDM1 PRDM16 PRELP PREX2 PRIMA1 PRKCB PRLR PRODH PROM1 PRTFDC1 PTGDS PTGER4 PTGES PTGS1 PTH1R PTN PTPRC PTPRCAP PTPRN2 PYGL QPCT QPCTL QRICH2 QSOX1 RAB11FIP1 RAB37 RABGAP1L RAC2 RAD51AP1 RAD54L RAMP1 RAMP2 RAPGEF4 RAPGEFL1 RARRES1 RARRES2 RASL10B RASSF9 RBKS RCC1 REC8 RERE RET RGL1 RGL3 RGL4 RGS16 RGS2 RGS5 RHBDF2 RHOB RHOJ RHPN1 RIGI RIPOR2 RIPOR3 RNASET2 RND3 ROBO1 RORB RPGR RPS6KA2 RRM2 RSAD2 RSKR RTEL1 RTL9 RUNX1 RUNX3 SAMD10 SAMD9 SAMD9L SBK3 SCARA3 SCN2B SCN4A SCN4B SCN9A SCNN1D SCUBE2 SDSL SEC14L2 SEC14L5 SEL1L3 SELENOP SELPLG SEMA4B SEMA5B SERPINA3 SERPINB8 SERPINE2 SERPINF2 SERPINH1 SERTAD1 SETD6 SFRP1 SFTPB SFXN2 SH3BGRL SHISA9 SIDT1 SIRPB1 SKA1 SKAP2 SLC11A1 SLC16A14 SLC16A2 SLC1A2 SLC1A3 SLC22A3 SLC25A18 SLC25A27 SLC25A34 SLC27A6 SLC2A10 SLC2A3 SLC2A5 SLC30A3 SLC36A2 SLC40A1 SLC4A3 SLC52A3 SLC6A1 SLC6A16 SLC7A6 SLC7A8 SLC9A5 SLCO2A1 SLCO2B1 SLCO4A1 SLIT2 SLIT3 SLMAP SMAD6 SMOC2 SMYD4 SNAPC4 SNTB1 SNX22 SOCS3 SORL1 SOX4 SOX7 SPACA6 SPAG4 SPHK2 SPHKAP SPIRE2 SPMIP4 SPOCK1 SPSB2 SRRM3 SRRM4 SSC5D SSPN ST8SIA1 ST8SIA4 STEAP2 STIL STK11IP STK36 STON2 STRBP STRIP2 STX11 STX1A SULF1 SUN2 SUSD4 SYN2 SYTL2 TAF1C TAGAP TCAP TCEAL7 TCF4 TDRD6 TET1 TFPI2 TGFB2 TGFBI THBS2 THBS4 THNSL2 THY1 TIAM1 TIGD3 TIMP2 TK1 TLCD2 TLL2 TLR3 TLR4 TLR5 TMEM100 TMEM119 TMEM198 TMEM273 TMEM97 TMOD2 TMOD3 TMT1B TMX4 TNFAIP3 TNFAIP6 TNFRSF11A TNFRSF12A TNFRSF21 TNFSF10 TNFSF13B TNXB TP53I3 TP63 TPO TPPP3 TPST1 TPX2 TRAIP TREM1 TRERF1 TRIL TRIM25 TRIP13 TRMU TRPC6 TRPM7 TSHZ2 TSPAN11 TSPAN15 TSPAN7 TSPYL2 TSSK3 TTC21A TTC39B TTLL7 TUBA3D TUBA3E TYW1B ULK4 USB1 USP31 USP54 VAMP1 VEGFC VIM VMAC VNN2 VSIG4 WDFY4 WDR4 WDR83 WDR97 WNK3 WNT6 XK XPO4 XRCC3 YBX3 YJU2B ZBTB16 ZBTB7B ZDHHC12 ZFP36 ZFP36L1 ZNF423 ZNF48 ZNF485 ZNF540 ZNF552 ZNF622 ZNF624 ZNF682 ZNF780A ZNG1A ZSCAN5A

Column: 12967_2023_4058_MOESM3_ESM.xlsx-Sheet1-Unnamed_8
Caption: LV (LV-NF). As a result, 849 DEGs were screened out, 507 were up-expressed and **3**  Additional file 3. Table S3. DEGs (diff1, diff2, diff3, and diff4) from GSE120852
Genes (876): AASS ABCC5 ABI3BP ACACB ACAP1 ACE ACKR1 ACP5 ACP6 ACSL6 ACSM3 ACSS3 ACTA1 ACTA2 ACTC1 ACTG2 ADA ADA2 ADAM8 ADAMTS9 ADCK1 ADCYAP1 ADGRD1 ADM ADRA1A ADRA1B ADRA2A AIF1 AKAP12 AKNA ALCAM ALOX5AP ALPL ALS2CL ANG ANGPT2 ANKRD2 ANKRD34A ANKRD36 ANOS1 ANTXR1 ANXA1 AOAH AOC3 APLNR APLP1 APOB APOLD1 AQP1 ARHGAP15 ARHGAP18 ARHGAP30 ARHGAP9 ARHGDIB ARHGEF39 ARL4D ARL6IP1 ARRDC2 ARRDC3 ASIC1 ASIC3 ASPHD2 ASPN ASXL3 ATAT1 ATP1A2 ATP8B4 AURKA AVPR1A AVPR2 B2M B3GNT5 B4GALNT3 BAALC BACE2 BASP1 BATF3 BCAS4 BCHE BCL6B BCL9L BDNF BIN2 BLM BLTP3A BMAL1 BMP2 BMP6 BMP8A BMX BNIP3L BOC BOK BST1 BST2 BTBD19 BTK BTN3A1 BTN3A2 BTN3A3 C12orf60 C16orf89 C1QA C1QTNF2 C1QTNF7 C1S C1orf116 C1orf54 C2 C3AR1 C5AR1 C6 C6orf132 C9orf40 CA14 CABLES1 CAMK1D CARD16 CASP4 CASQ1 CBS CBX2 CCBE1 CCDC136 CCDC3 CCDC34 CCDC63 CCDC80 CCL14 CCL21 CCL5 CCN2 CCNG2 CCNJL CCR6 CD109 CD160 CD200 CD209 CD300A CD33 CD37 CD4 CD44 CD48 CD52 CD68 CD74 CD83 CD86 CD93 CDC25A CDC42EP5 CDKL5 CDSN CEACAM19 CECR2 CENATAC CENPN CEP152 CEP97 CES1 CES3 CES4A CFAP69 CFAP77 CFB CFD CFH CFP CHRDL1 CHRNA5 CHST2 CHSY3 CKLF CKM CLBA1 CLDN23 CLDN5 CLEC10A CLEC1A CLEC2B CLEC4E CMTM3 CMTM5 CNN1 CNRIP1 CNTFR COL12A1 COL14A1 COL15A1 COL1A2 COL3A1 COL5A2 COL6A6 COL7A1 COL8A2 COLEC12 COQ8A CORO1A CORO2A CP CPA3 CPAMD8 CPE CPNE5 CPT1A CPXM1 CPXM2 CRIP1 CRIP3 CRISPLD1 CRMP1 CRY1 CRYAB CSDC2 CSF1R CSF2RB CSF3R CSPG4 CSRNP1 CSTA CTNND2 CTSC CTSH CTSK CTSO CTSS CTTNBP2 CX3CL1 CXCL12 CXCL16 CXCR2 CXCR4 CYBB CYP27A1 CYS1 CYTIP DAB2 DACT1 DAPK1 DAPP1 DBP DDIAS DDIT4 DENND2C DENND2D DES DGKD DGKH DHX58 DLG1 DNAH3 DNAI4 DNAI7 DNALI1 DNHD1 DOCK10 DOCK11 DOCK2 DOCK3 DOCK5 DOK3 DPP4 DPT DPYSL3 DPYSL4 DSC1 DSG1 DUOX1 DUSP15 DUSP6 DYSF E2F8 ECM2 ECRG4 EDARADD EFCAB11 EFCC1 EFEMP1 EGR1 EMB ENOX1 ENPP2 EPB41L2 EPSTI1 ERO1B ESR1 ESRRB EVA1B EVI2A EVI2B F3 F5 FADS2 FAM124B FAM131C FAM222A FAM81B FANCM FBLN1 FBLN2 FBN1 FBN2 FBXL18 FBXL2 FCGR1A FCGR2A FCGR2B FCN3 FERMT1 FGF14 FGL2 FHIP1A FHL5 FIBIN FLG FLNC FLRT2 FLT3 FMOD FNDC1 FOLR2 FOS FPR1 FPR3 FRAS1 FREM1 FRK FRZB FSCN1 FST FYB1 GABBR1 GAL3ST4 GALNT15 GALNT17 GAS2 GCA GCNT1 GFRA2 GIPR GLDN GLIPR2 GLT8D2 GMDS GMFG GNAL GNB4 GNG2 GNMT GOLGA8A GPC4 GPD1 GPR132 GPR137B GPR157 GPR17 GPR176 GPR183 GPR34 GPR35 GPRIN3 GPX3 GPX8 GRAMD1B GRB14 GREB1L GRK4 GSTM5 GTF2IRD1 H1-0 H2AC8 HAAO HAGHL HAPLN2 HASPIN HCST HEATR6 HELB HFE HIF3A HIPK2 HLA-B HLA-DMA HLA-DMB HLA-DPA1 HLA-DPB1 HLA-DQA1 HLA-DRA HLA-DRB1 HLA-DRB5 HLA-E HMCN1 HMGN2 HMOX2 HNMT HOGA1 HPGDS HS3ST3B1 HTRA1 ID4 IER5L IFI16 IFI35 IFI44L IFI6 IFITM1 IFNLR1 IGF1 IGSF9B IHO1 IKZF1 IL16 IL18RAP IL2RA IL2RG IL32 IL33 ILDR2 INPP5D IPCEF1 IQGAP2 IRX5 IRX6 ISG15 ISLR ITGA10 ITGA4 ITGA7 ITGA9 ITGAM ITGAX ITGBL1 ITIH5 ITM2A JAK3 JAKMIP3 JAM2 JCHAIN JPH1 KATNAL2 KAZALD1 KCNA5 KCNA6 KCNC3 KCNE4 KCNJ11 KCNMA1 KCNN3 KCNQ4 KCTD12 KIF21B KLHDC9 KLHL41 KLRG1 LAD1 LAT2 LAYN LCN6 LCP1 LCP2 LDOC1 LFNG LGALS9 LGI4 LGR6 LHFPL6 LILRB1 LILRB5 LIMD2 LITAF LMO2 LMO3 LOC728392 LOX LOXL4 LPAR2 LPAR3 LPIN3 LRP4 LRRC17 LRRC25 LRRC4 LRRC8E LRRN4CL LSP1 LST1 LTC4S LTF LUM LY6E LY6G5B LY86 LY96 LYN LYZ MAF MAFB MALL MANEAL MAP3K9 MAPK10 MARCKS MARK3 MASP2 MATN2 MCF2 MCTP1 MCTS2 MDK MEOX2 MFAP4 MFAP5 MGP MINDY4 MME MMP2 MMP25 MMP28 MNDA MOXD1 MPEG1 MS4A4A MS4A6A MS4A7 MSR1 MTFR1 MUC20 MX1 MX2 MXRA5 MXRA8 MYH3 MYH7 MYH7B MYL2 MYLIP MYO18B MYO1G MYO7B MYOC MYOM1 MYOT MYRIP NAP1L3 NCAM1 NCF2 NCR3LG1 NECTIN1 NEK10 NEK6 NETO2 NEU3 NFAM1 NFKBIA NINJ2 NLRP3 NMNAT2 NMRK2 NOMO3 NPAS2 NR1I3 NREP NRG2 NRK NRN1 NRTN NRXN2 NT5DC2 NT5E NTM NTRK2 OAS1 OAS2 OAS3 OASL OCLN ODAD3 OGDHL OGFRL1 OGN OLFML1 OLFML2B OLFML3 OMD OTUD7A P2RY14 P2RY2 PALLD PAMR1 PAPLN PAQR5 PARD6G PARP10 PARP8 PATE2 PCED1B PCNT PCOLCE PCOLCE2 PCP4 PCYOX1L PDCD1LG2 PDE4B PDK1 PDLIM3 PDZD2 PECR PHKG1 PHLDA1 PHYHD1 PI15 PIH1D2 PIK3AP1 PIK3CG PKHD1L1 PLA1A PLA2G4F PLAAT4 PLAAT5 PLAC9 PLAU PLBD1 PLEK PLEKHG4B PLEKHH1 PLIN1 PLIN2 PLIN5 PLPPR4 PLSCR4 PLVAP PLXDC1 PLXNB1 PLXNC1 PNMA2 PNMA8B PNMT PODN PODXL2 POLR1A POPDC1 POR PPARGC1B PPL PPT1 PPTC7 PRDM1 PRDX4 PRICKLE1 PRKCB PRLR PROX2 PRPS2 PRR5L PSMB8 PSMB9 PSME4 PSPH PSTPIP2 PTGDR PTK7 PTN PTPRC PTPRCAP PTPRF PTX3 PYCARD QPCT QRFPR QRICH2 RAB37 RAC2 RAC3 RAD54L RAPGEFL1 RARRES2 RASD1 RASL10A RBM43 RBM47 REPS2 RERG RET RFLNB RGS1 RGS10 RGS2 RIGI RIPOR3 RNASE6 RNASET2 RND2 RNF43 ROBO1 RPL13 RRP12 RSAD2 RSKR RTL9 RTN4R RUNX3 S100A8 S100A9 S100B S1PR3 SACK1F SAMSN1 SARDH SASS6 SBK1 SCARA3 SCARB1 SCN4A SCN5A SCUBE2 SDSL SEC31B SEL1L3 SELENOI SELP SELPLG SEMA6D SERP1 SERPINA1 SERPINF1 SFTPB SH3BGR SH3BGRL SH3BP5 SHISA4 SIDT1 SINHCAF SLA SLAMF8 SLC16A6 SLC1A2 SLC25A18 SLC25A34 SLC29A2 SLC30A3 SLC36A4 SLC38A6 SLC39A8 SLC40A1 SLC6A1 SLC7A6 SLC9A5 SLC9A9 SLCO2B1 SLN SMAP2 SMG1 SMOC2 SMYD4 SNAI2 SNAI3 SNX10 SNX22 SOCS1 SOD3 SORBS1 SORCS2 SOX17 SPAG4 SPATA18 SPC25 SPMIP4 SRGAP3 SRGN SRRM4 SSC5D STARD5 STARD9 STC1 STK17B STMN3 STRBP SULF1 SULT1C4 SUSD5 SYK SYN2 SYT13 SYTL2 TACR2 TAGAP TAGLN2 TAS1R3 TBX3 TCAP TCF21 TDRD6 TDRD9 TFRC TGFBI THBS3 THEMIS2 THNSL2 THY1 TIAM1 TIAM2 TIMP2 TIPIN TLL2 TLR1 TMC8 TMCC3 TMEM100 TMEM107 TMEM119 TMEM14A TMEM252 TMEM37 TMEM59L TMSB4X TNFAIP3 TNFRSF14 TNFRSF21 TNFSF13B TNNT3 TP53I3 TPBG TPPP3 TPST1 TRAPPC4 TREM1 TRIL TRIM22 TRPC6 TRPM6 TRPM7 TSC22D3 TSHZ2 TSPAN4 TSPAN6 TSPAN7 TSSK3 TTN TUBA3D TUBA3E TUBB2A TXNRD3 TYROBP UBE2L6 UBE2T UBXN10 UNC79 USP18 USP31 USP54 VAMP8 VAV1 VIM VNN1 VNN2 WDFY4 WDR54 WDR97 WNT5B WTIP ZFP36 ZFX ZNF112 ZNF124 ZNF208 ZNF285 ZNF311 ZNF585A ZNF682 ZNF714 ZNF81 ZNF827 ZNF850 ZNG1A
